Paper: PMC8782894
Gene lists read by software from the paper's tables and supplementary files (Rummagene). Names were converted to human gene symbols, whatever the organism studied; row order is not kept.

Column: 41467_2021_27716_MOESM3_ESM.xlsx-Supplementary_Data_1-Monocytes
Caption: and progressive patients that span across all cell lineages (Fig. 3a–c and Supplementary Data **1**)  Supplementary Data 1–10
Genes (411): RPS27A POLD4 CCNI PHC2 CSF1R SQLE EIF2AK2 HELZ2 SERP1 ANKRD28 CRTAP EIF3L LTA4H RPL13 RPS15A RNASE1 TKT RETN HLA-DQA1 PARP14 EIF3F SELL ATP5MC3 PLAC8 PTPN1 RPL29 IFITM3 ABI3 POU2F2 IFI44L OASL TRMT6 SEPTIN9 ISG20 DUSP6 H1-10 HIF1A IQGAP1 S100A12 OAS2 TGFBI ACTN4 MX2 BLVRA UBE2J1 EMP1 NKG7 FFAR2 CLNS1A ETS2 SERPING1 CTSA FOLR3 HIGD2A RPL10 JUP PSMB3 BTF3 EIF3H COXFA4L3 S100A4 JUND PNRC1 RPS19 C19orf38 RPL34 JAML H1-0 ALKBH7 STAB1 CPEB4 LHFPL2 CCL7 UPP1 LIPA RPS3 CORO1B TXN SPTLC2 ASPH CD14 CD163 EHD1 NAP1L1 ZCCHC2 SUMO2 RPL19 MT-CO1 B2M RNF144B COL6A3 CKAP4 LMNA PDK4 SQOR IFI44 RPL41 MAFB BHLHE40 RPL6 LGALS3BP IL1RN RPS4Y1 MCEMP1 GPBAR1 EEF2 HLX RPLP1 RPL4 HINT1 RGL1 UCP2 BIN2 GPSM3 EIF2S3 SLC7A7 EPSTI1 PTPN7 CAMK1 APOL6 RSL1D1 HAVCR2 RPL11 OST4 CD4 PLSCR1 MAP3K8 RPS12 RPS3A PHB2 BACH1 RPSA CNN2 UBXN1 BST2 DDIT4 PGLS DYSF ANXA1 LILRA5 IFI27 RGS19 DSE HMOX1 SLC25A5 NOP53 PHLDA1 SYTL1 HNRNPA1 MTSS1 FOXO3 RPS24 ANP32B CPVL RNASET2 CD48 IFITM2 PTGER2 RPS5 XAF1 EVL LIMD2 IFIT2 GBP5 NQO2 PCBP2 RPL15 VCAN HLA-DMA TLE5 COMMD6 NFKBIZ RPLP0 RIN2 LDHB NACA IFI30 PLIN2 HLA-A TIMP1 RPS14 MT-CYB TYMP RPS27 STAT2 RGS2 RASGEF1B TLR2 HLA-DPB1 CTSL AREG DPEP2 LAIR1 CLEC4A OAS3 B4GALT5 MT-ATP6 ID1 RRBP1 NCF1 ADAM17 C12orf57 ISG15 THBD ADAMTS2 GBP1 MT-ND4L IL1B HCK S100A9 ACTG1 DEK HLA-DMB RPL18A SLC11A1 MT-CO2 JUNB LYST PLEC MT-ND3 CEBPB B3GNT5 STK17A FCGR1A HSPA8 LGALS9 RPS6 SARAF RPL23A THBS1 LAP3 SMCO4 ZBTB43 PSME2 TFRC PLEK SPAG9 PLBD1 ACSL1 HLA-DRB5 VAMP5 TOMM7 FAM20A RNF213 MT-ATP8 IRF7 NFKBID DOK2 LST1 TPM3 LSP1 MS4A7 RPS2 ZFP36L2 CCR1 CCL2 RNF130 IFIT3 BRK1 S100A6 RPS28 EEF1B2 TMSB4X RPL14 PILRA SERPINB2 EML4 KLF9 RPL24 PKM RPL5 PID1 RPS8 ATP5F1A MT2A RCSD1 SIGLEC1 SPHK1 IFI35 STAT1 PTPRE TRIM22 RPL30 RPL3 RPL18 CTSD ITGA5 CD63 SCAND1 LGALS2 EIF3M EMP3 TLE3 EIF3D RPL35A ZDHHC20 SLA CARD16 RPS25 SAMSN1 LY6E HLA-DRA HLA-DQA2 BLOC1S1 ARF5 GLUL PLK3 S100A8 PABPC1 RACK1 CAPG RPS4X LTB DDX60L S100A10 CCL4 ADAR HLA-DQB1 CMPK2 IFI6 RPL10A TPT1 RPL8 RNASE2 CLU USP15 APOBEC3A CYTH4 GM2A IGBP1 PRAM1 METRNL RPL7A CD37 TMEM123 AQP9 MX1 H2AJ NAPA HLA-DPA1 GDI2 AGFG1 YBX1 RPL9 RPL26 SLC39A8 RUNX1 RGCC EIF1 ANPEP HERC5 IER2 APEX1 FCGR3A FOS NCF2 RSAD2 AP1S2 SMCHD1 IL1R2 ITGA4 SLC25A37 CD74 GADD45B EIF4B JARID2 RPL32 MARCKSL1 RPS18 HMGB2 PIM1 TCN2 NPM1 ALOX5AP RPS23 NHERF1 RIOK3 ROMO1 FKBP5 APLP2 OXA1L SEC11A EIF3E UBE2L6 CD82 TNFRSF12A S100P RRP12 CES1 CD300E TPST1 RPS7 HLA-DRB1 SMDT1 CALHM6 COTL1 RPS13 IFIT1 EEF1A1 MXD1 SLC25A6 NPEPPS G0S2 MIDN CMTM3 SLC2A3 ZEB2 UBALD2 ATP5MC2 CEBPD IFITM1

Column: 41467_2021_27716_MOESM3_ESM.xlsx-Supplementary_Data_2-CD4_T_cells
Caption: and progressive patients that span across all cell lineages (Fig. 3a–c and Supplementary Data **1**)  Supplementary Data 1–10
Genes (220): NOP16 JUNB BST2 RPS3 SYTL3 LCK NFKBIA MT-ATP8 UGCG SNX9 PTPRCAP RNF149 RPL4 CIMAP1B TPT1 CASP8 IFITM1 CD27 ILF2 PAG1 HAUS3 RPL10A PDIA3 PIM3 PPP1R15A MT-ND5 CRYBG1 RPS9 ARID5A SMAP2 LGALS3BP S100A9 RPL27A PCGF5 PSME2 AREG HELZ2 SOCS1 OAS3 H3-3B GUK1 BATF LY6E XAF1 MT-CYB S100A4 STAT3 NXT1 CD55 FYB1 RPL13 RPS14 GIMAP4 STK17B IFI44L SOD2 IFIT3 DDX24 MIF RPS27 LAP3 ELF1 S100A12 SP100 HLA-C ZFP36L2 CXCR4 NPEPPS RPL21 EIF3L TCAF2 GPR183 MT-ND4L BTG1 CD52 EPSTI1 PELI1 TXNIP PIM1 IRF7 ALDOA EEF1B2 IFI16 HSPA5 NHERF1 PTGER4 JUN MT-CO1 S100A8 UBC RPL9 MT-ATP6 MX2 IFI6 PLSCR1 GZMK RSBN1 IFI35 ARPC5L LAT RPS5 SYNE2 ADAR UBALD2 DUSP1 LBH PRDM1 SOCS3 PARP9 UCP2 BHLHE40 TNFAIP3 ADGRE5 RPL27 RNF19A SNRPA1 RBM8A RELB DYNLT1 SRGN SFPQ IFITM3 LGALS9 XRN2 TOB1 TRIM37 STAT1 ZBP1 TOMM7 PTPN1 RPL3 TRAF3IP3 TSC22D3 KLRB1 TENT5C ARHGDIA NME2 TCF7 FOS HLA-E SLC2A3 BAZ1A TMEM123 FAS SLC7A5 IFI44 CD69 BCL3 CYTIP DDX21 EEF1A1 MT-ND3 DDIT4 KLF2 ISG20 KLF3 SHFL RPS18 MT-ND1 MTHFD2 OAS1 B2M RPS23 TRIM22 TYMP RPS6 RPL15 PER1 RPS3A RPL23A G3BP2 TP53INP1 C12orf57 ISG15 OASL DRAP1 CMPK2 PPP1R16B HLA-A PSME1 BIRC3 RNMT SGK1 EZR CDKN2D HERC5 IFI27 SLC3A2 LGALS1 GLUL MT-CO2 FKBP11 ARID5B DDX60L LDHA IFNGR1 SMCHD1 GPRIN3 CORO1A RPS25 RNF145 MT2A RPL35A SAT1 ZFP36 HSH2D MX1 TAP1 SRSF10 HERPUD1 EIF2AK2 KLF6 HLA-DQB1 SBDS ACTG1 HSP90AB1 RNF213 BTG2 IFITM2 RPS4X

Column: 41467_2021_27716_MOESM3_ESM.xlsx-Supplementary_Data_3-CD8_T_cells
Caption: and progressive patients that span across all cell lineages (Fig. 3a–c and Supplementary Data **1**)  Supplementary Data 1–10
Genes (233): FYB1 MX1 NOSIP RPSA DDX21 NHERF1 VAMP2 MAP3K8 HOPX ELF1 MCL1 SYNE2 TCF7 DENND2D GZMB LDHB LTB RIOK3 APOBEC3G ZEB2 CMPK2 SMCHD1 GZMH RBM8A PDE4D LCK KLF6 HLA-A KRAS CALR VPS37B OAS3 SRSF10 GBP5 COMMD6 UPP1 DDIT3 HNRNPL MT1E LAG3 RPL27 BCL3 USP15 SHFL PTPRE RHOB IFI16 CD8A IFI35 CORO1A HNRNPH3 RIPOR2 TRIM22 RPS4X IL16 PRDM1 ARID5A UTRN SYTL3 RPS15A GZMK RASA2 IL7R CEBPB RORA ISG15 IFI44L PLSCR1 UCP2 NPEPPS CDKN2D ODC1 TPT1 PDIA3 METRNL IRF7 PTPRCAP MX2 SLC7A5 PRF1 IFITM1 CRYBG1 EEF1A1 IFIT2 EPSTI1 ISG20 ARPC5L PRP4K CD52 RPL23A IFI44 RPS9 TSC22D3 DDX24 PARP12 KLRG1 ADAR B2M RPL4 MT-CO3 ZBP1 RNF213 HELZ2 SNRPA1 SLC2A3 ZNFX1 SAT1 S100A9 SUPV3L1 RPS3 HLA-E LAP3 COTL1 PPP1R16B YWHAH KLF3 SLFN5 DRAP1 HSPA5 MT-ND4L OASL RPS25 DNAJA1 PARP9 DYNLT1 GABARAPL1 TMEM123 SMDT1 ZC3HAV1 MT-CYB PMAIP1 RPLP2 KLRB1 PAFAH1B1 TNFAIP8 HLA-DQB1 BZW1 CCL4 IFITM2 PSME1 RPS5 GZMA TOMM7 CNN2 CEMIP2 CTSW MRPS6 SBDS HSPA8 CASP8 CMC1 IFITM3 IFIT3 KLF2 SOCS1 RPS18 RPL5 MT-ND3 EIF2AK2 CCL4L2 MT2A EEF1B2 GBP1 LGALS9 DDIT4 EIF3L PIM1 RPS6 RPS3A PSME2 FGFBP2 CD55 TXNIP MT-ND5 MT-ND1 S100A8 TRAF3IP3 H1-10 CSNK1D ZFP36L2 RBM39 GIMAP4 CD27 STAT1 RPL3 MT-ATP8 DIP2A IFI6 ADGRE5 RUNX3 JUN RPS27 THEMIS2 RSRC2 HMGB2 HERC5 MT-CO1 IFI27 BHLHE40 MRPL10 C12orf57 RPL13 S100A12 HERPUD1 CYTIP SP100 CXCR4 CIMAP1B XAF1 STAT3 MT-CO2 HSH2D H3-3B SPON2 RAB5IF GTF3C1 BST2 LY6E ZFP36 PLEK ACTG1 FCMR RPL15 MT-ND4 RPS14 MT-ATP6 FKBP11 TYMP CST3 FKBP5 EZR PTGDS CD2

Column: 41467_2021_27716_MOESM3_ESM.xlsx-Supplementary_Data_4-B_cells
Caption: and progressive patients that span across all cell lineages (Fig. 3a–c and Supplementary Data **1**)  Supplementary Data 1–10
Genes (277): TRIM22 PFN1 CHPT1 HLA-DQB1 MIDN NR4A3 MT-ND4L CORO1A KLF2 PWP1 EZR TMEM123 DNAJA1 RARA CCDC6 HSPE1 RPL3 KLF3 ZFP36L2 LAT2 SLFN5 SMIM14 JUNB ARID5A PPIA MYC GPR183 FBXO21 ISG15 DAZAP2 IFITM3 WBP11 SINHCAF KRR1 RNF144B ATP6V0C SOCS1 ZC3HAV1 CD52 CFLAR RNF19A IFIT2 USP15 OGFR LTA4H MX2 CYB561A3 FCMR TLE1 H1-10 AREG PLPP5 EAF2 LY9 RPL4 SLC7A5 S100A6 ID3 HERC5 RPS18 POLD4 SPOCK2 IRF7 HLA-DPB1 TTN TOMM5 STAT2 ELL2 TAMALIN PER1 LAP3 GADD45B PIM3 ANKRD11 HERPUD1 EPSTI1 SNX9 SRSF10 CCDC88A PLSCR1 ADTRP DDX3X AGPAT5 SMAP2 ANXA6 SNN S100A9 LY6E DNMBP LBH LAPTM5 RAC2 BORCS5 RPL15 TCL1A IFI6 STAT1 CD70 EIF3L ADAR ARHGDIB MCL1 DRAP1 CD55 TSC22D3 IFI44 CCND3 TMSB10 PDLIM1 PTP4A1 CXCR4 CSK PELI1 RNF213 BCL2L11 RGCC MT2A SYAP1 IL4R ISG20 CD1C MT-CO2 MS4A1 MAPK8IP3 OAZ1 MAFF S100A8 IFI44L DAD1 LITAF H1-4 GDI2 MX1 MT-ATP6 SAT1 PIP4P1 SP100 LIMD2 DUSP1 TNFRSF13C SELENOH MT-CO1 LYN IRF1 PPP1CC THEMIS2 TMSB4X TMEM256 TNFSF9 DDX24 CREM ELF1 ARL4C H3-3B CD79B SFPQ BZW1 PRDM4 PARP12 PMAIP1 RTCB UPF2 MAP3K8 HELZ2 TXNIP BST2 TYMP OAS3 SELL IGLL5 PTPRC TCF25 RUBCN RBM38 DDX60L RNF41 TRAPPC2L NR4A2 YBX3 TCF4 PNPT1 XAF1 RGS2 MNDA ZFP36 EIF2AK2 CRYBG1 ANKLE2 NR1H2 NCF1 UBC SRSF7 ARHGDIA TAGLN2 PCBP2 RPS25 RESF1 CIMAP1B BRK1 CMPK2 OASL S100A4 HSH2D ZNF331 CKAP4 FYTTD1 PRP4K CD53 BAZ2A TESC H1-2 MT-ATP8 IFIT3 CEMIP2 NAPSA IFI35 MT-ND3 LTB SRGN IMPDH2 OAS1 HVCN1 FUS SESN3 PARP9 ACTG1 STRAP FXYD5 RIPOR2 KRAS STAG3 FCRLA NAPA ARID5B UCP2 PARP14 SECISBP2L RPSA PTPN1 VPREB3 CD40 IRF9 CNOT1 PML IFITM1 RNF145 CHD1 H1-3 IFITM2 TSPAN13 FCRL1 NPEPPS JUND NR4A1 SARAF YPEL5 RPS6 SHFL ZBP1 SP110 STAT3 TSPYL2 SMCHD1 CIAO2A IL10RA DDIT4 ZNF10 BTG1 H4C3 USP16 RILPL2 RIC1 RSRC2 RPL23A PDE4B CNN2 DUSP2

Column: 41467_2021_27716_MOESM3_ESM.xlsx-Supplementary_Data_8-Effector
Caption: and progressive patients that span across all cell lineages (Fig. 3a–c and Supplementary Data **1**)  Supplementary Data 1–10
Genes (194): UBE2Z CDKN2D TXNL4A FAM117A PTTG1 CAB39L DEAF1 EBNA1BP2 SELENOH PPIF DCTN5 TMEM147 GIT1 KLRC1 ST13 FEZ2 RPN1 UBE2H HCLS1 UBQLN1 TMC6 RACGAP1 PCGF5 PDIA6 LSM4 FGFR3 DDX41 NSMCE1 LAMTOR5 SCP2 IL17RA RSU1 USP22 MBP WTAP TBCB KLK8 MLX CCR2 ITGB7 SNX1 RNF14 ATP6V0B SRP68 ORC5 USP5 PSMB3 SMPD1 PRKAG1 HADHB SLC1A5 GPC1 ACP5 BRAP LRWD1 COMMD7 MTMR1 MIEN1 SATB1 FCGR2B PALD1 GLIPR2 EIF2S1 IL18RAP YIPF3 BSCL2 RNPS1 MTCH1 SSNA1 ZFYVE19 RNF167 PNPO ARFRP1 PKP3 TUBA3C HIPK1 MRPL34 FAM89B TWF2 PHTF1 DNAJB1 ZIK1 TMEM45A ANAPC5 BLVRA KLRG1 CTSA DNM1 B4GALT1 FHL2 CCNDBP1 BCKDK NDUFB6 CPT2 RABGGTA KIAA2013 ETS1 DAP PRIM2 SETD6 ANAPC16 DCPS GRAMD2B XPNPEP1 LYSMD1 EIF3L LGALS9B DPM2 CSRP3 AXIN1 IFITM10 LAMTOR4 RPP25L DYM CALU DPEP1 GCAT C8orf33 DGKA TMEM208 RAD17 ENTPD4 ARL4C TMEM223 CTSD PRKCH ABCA2 AURKAIP1 DUS1L BNIP3L CORO1B PSMD13 EIF6 KLRD1 LY6H PIK3CD LSM1 CIB1 PLD3 VAV1 LEF1 CHFR DHRS1 CMTM7 PTPN6 PPIB EIF2B4 ATP6V0C EIF4A3 SWAP70 ISYNA1 EIF3B HNRNPAB HSD11B1 TIAM1 MKNK2 TIMM44 TSPAN31 ELAVL1 ITGAX ATP5PO PSMB2 CMAS SRPK1 MFNG ANXA6 ANXA1 AP1M1 HERPUD1 HMCES HIKESHI PRPSAP1 CDC37 SEMA4A ICAM2 AK3 REPS1 SMIM20 EIF2B5 STK38 EFTUD2 PIM2 GOLM1 RPS6KA4 PLAC8 RMC1 KLRK1 JKAMP DBI KCNJ8 ITGAL GDAP2 RORA LDAH

Column: 41467_2021_27716_MOESM3_ESM.xlsx-Supplementary_Data_8-Exhausted
Caption: and progressive patients that span across all cell lineages (Fig. 3a–c and Supplementary Data **1**)  Supplementary Data 1–10
Genes (194): NKX2-2 SPRED2 DOCK7 MAP1S ANXA3 MCAM GMCL1 EGR2 HAO2 NCAN ZRANB1 POLR2C GNAO1 DDIT4 COL19A1 SLX9 MITF MTRF1L CCRL2 PLEKHA1 SLC12A2 ADGRG1 PTPRJ MDN1 PNRC1 FGF6 TRPC1 HAPSTR1 PAWR PER2 TM2D1 GDNF NAP1L2 LCLAT1 CYP4V2 SMAD1 IL1A MSX1 TLR7 HINFP RXYLT1 ZFP28 WLS GPM6B CXCL14 GCM2 NFIB ATP5MF SIX1 POLR1B AFP PTPN12 PTK6 PAX1 CFH TNFRSF9 NELFE CELA1 IMMT COPRS INCA1 ZNRF1 GCSAM EOMES CARM1 GPLD1 RGS16 SPP1 EXOSC8 VCAM1 IFIH1 METAP2 MRPL48 CANX VAMP7 CPSF2 TERF1 EIF2AK2 CELF4 CRISP2 CPA3 CADM1 GTF3C4 UQCC5 SCAMP1 SUB1 RPRD1B F2RL1 GDAP1 SSBP2 P2RX4 ACADVL NDUFA13 IGF1R SPOCK2 REXO5 EPCAM GATA2 SPOUT1 PIK3C2G ENPP2 DFFA MAP2 NQO1 CYP2A6 RBM15 SLC7A11 YAP1 POU2F1 SCN1A SCRG1 NOTCH4 CLCA1 KIAA1217 ZNF821 NKIRAS1 ERCC5 LIN9 GSTO1 ATP2A2 SLC30A1 PHLDB2 ZNF239 HMGA2 TGM2 PBDC1 AUH PTGER2 HOXC6 MRPS2 COCH GABRR2 NRK SLC6A4 NSDHL IRS1 TBX15 LHCGR TMEM150A GSTM3 TCF4 HTRA2 AGAP1 FHL1 TWSG1 PHLDA3 CD22 KANSL2 ZNF35 AARD OVGP1 EVI5 EFS CKMT2 PLA2G10 RFLNB CLDN11 TAPBP MAGEL2 CD244 CXCL13 SYT1 DPP7 NEUROD1 SCAND1 KCTD12 HLA-DMA SCN7A NR4A2 TM2D3 RIN2 CSF1 TNFRSF4 ADAM7 NEFH AHR STRA6 ACSL1 ABCG1 WFS1 BET1 CFHR2 CHL1 MYO6 RGS10 IRF6 EFNB3 KCNAB1 APP DUSP6 FRK TM4SF1 PCLO RHAG

Column: 41467_2021_27716_MOESM3_ESM.xlsx-Supplementary_Data_8-Terminally_exhausted
Caption: and progressive patients that span across all cell lineages (Fig. 3a–c and Supplementary Data **1**)  Supplementary Data 1–10
Genes (137): S1PR5 RTN4RL1 DENND5A H2AC13 DAPK2 CCNA2 CDCA5 CD38 GPLD1 CDKN2C CDCA8 IRF8 CHN2 HAVCR2 SLC35D3 BIRC5 KIF2C H2AC7 ESCO2 TTK RMDN2 MCF2L CENPF TG GZMA SHCBP1 COCH LAT2 DUSP5 ITIH5 CD7 F2R AHR NUF2 CD244 SOCS2 CDC6 LGALS3 MAF UBE2C CDK1 RRM2 CXCR6 ACTN2 RASD2 SLCO4C1 H2AC6 FRMD4B ARAP3 GCNT1 GLRX PBK MIS18BP1 CLGN SYTL2 AURKB CDH1 CCL4 PRC1 FAXC CISH BUB1 CCNB2 H2AC12 ADGRG1 CCL3 SERPINE2 H2AC8 OCIAD2 H1-2 EPDR1 CD200R1 ENHO CLSPN ENTPD1 TMEM163 ASPM CHEK1 H2AC4 CELA1 CSF1 E2F8 MKI67 E2F7 METRNL CDKN2A LRR1 TKTL1 HTRA3 NCF1 FGL2 SLC16A10 MRC2 KIF11 SPAG5 OSGIN1 CCRL2 CX3CR1 ADRB1 CDK6 RIPPLY3 NCAPG TSGA10 SLAMF1 PLEKHF1 CCR2 PERP PRDM1 ITGAX GLP1R MYADM ADAM8 NEB PRR5L RASSF6 SPATS2 STIL CEP55 ICA1 SPC25 H2AC11 TOP2A CTSC ACOXL CALCB CENPE CDK14 SH3YL1 TMCC3 GZMB GAS2L3 NEDD4 IL10 CMKLR1 PTGER4 CDKN3 NUSAP1

Column: 41467_2021_27716_MOESM3_ESM.xlsx-Supplementary_Data_8-Progenitor_exhausted
Caption: and progressive patients that span across all cell lineages (Fig. 3a–c and Supplementary Data **1**)  Supplementary Data 1–10
Genes (153): CRPPA SH2B3 SERPINA9 SH3BP5 PLAGL1 CXCL10 EFNB2 RWDD3 TSPAN31 GPR183 LMBR1 EXPH5 TNFSF11 BACE2 TIAM1 ARHGAP26 TMEM121 LEF1 MARCKSL1 PRICKLE1 IFNAR2 GALNT9 PLXDC2 BCL6 CD200 CPQ TLR1 HECTD2 ID3 TLR3 TSC22D1 DZIP1 PRXL2A GPR18 TUBB2B RAMP1 SFMBT2 RGCC DAPL1 IL7R TCF7 EID2 AR DSE SOSTDC1 HMGN3 CPM RGS10 TGFBR3 CXCR4 TANC1 KRT10 ABCA1 CCR7 ADK CPNE3 IMMP2L HGSNAT SLC30A4 IFFO2 KCNIP3 ITGB1 CD22 WIPF3 LRIG1 NR3C2 SLC9A7 TIMP2 CCR6 DSCAM GPM6B TNFRSF13B ART3 PLXNC1 EHD3 BTLA IFIT3 LTA ATP2B2 CTSZ LRATD1 SNX30 GLCE ZSCAN12 JUN GSTK1 SLAMF6 P2RX7 TNFRSF25 POU2AF1 CNKSR3 CNN3 LY96 MAN1C1 KBTBD11 NTRK3 DDC PENK PTPN6 CD83 IFT122 NSG2 KCNN4 CXCR5 AICDA AFAP1 TDRP FHIT PECAM1 IGF1R PKIG ST6GAL1 ENC1 NT5E RNF157 CACNA1D TNFSF14 AFF3 CLDN10 KLHL6 BMP7 CRTAM LYPD6B FAM43A TBC1D19 CD9 KLF4 CAMSAP2 ZBTB18 KCNC1 PTGFRN ARMCX2 BPHL SPOCK2 XCL1 CD81 ASAP1 EGR3 CLYBL MAGI3 TESPA1 MTSS1 MNDA CD2AP SATB1 MYB SELL SOX4 ARHGAP5 SLFN5 SYNPO EMB NBN

Column: 41467_2021_27716_MOESM3_ESM.xlsx-Supplementary_Data_8-HIV_control_signature
Caption: and progressive patients that span across all cell lineages (Fig. 3a–c and Supplementary Data **1**)  Supplementary Data 1–10
Genes (78): NR4A2 SLC7A5 ETS2 RANBP10 PRKCI WWP2 TCEAL4 SYNJ2 SYPL1 KLHL11 TGIF1 TAF9B YBX3 ZBTB18 ABCG1 BMAL1 CCT6B SPATA2 CD6 HSPH1 DENND5A LMNA PGGHG SMAD7 FGF9 BIRC3 TNFAIP3 TSN CEBPG TBC1D2B ETV3 ELL2 ZNF395 CAND2 LONP2 SPOCK2 MAFF TGFB1 OSBP CCR7 PIK3IP1 KLF9 ADNP RGS1 IFRD1 IL7R NELL2 PLXDC1 ADARB1 JMJD6 SESN1 RASA1 EEIG1 WRN RGPD8 FXYD5 RGPD4 ZBTB10 MVB12B TNFRSF25 SLC39A8 AREG RPL13 CD44 PTGER4 RGPD6 APBA2 RGPD5 CXCR3 ACVR1B CD28 PDCD4 PDE4B GADD45A LRIG1 CYP1B1 ITGA5 LPCAT3

Column: 41467_2021_27716_MOESM3_ESM.xlsx-Supplementary_Data_8-HIV_progressive_signature
Caption: and progressive patients that span across all cell lineages (Fig. 3a–c and Supplementary Data **1**)  Supplementary Data 1–10
Genes (89): DEDD SAC3D1 ADGRG1 HELLS DDX60 JAK2 RAB27A DHFR BATF ARL6IP5 NAB1 STOM CCNA2 GZMH TPGS2 CHI3L2 CTBP1 GPD2 FAS CD38 ACLY STAT1 IFI35 PHKB TNFRSF9 SLAMF7 GBP1 PDIA6 IFI6 ZNF224 PLEK PRF1 KIDINS220 OAS1 VRK2 TAF1B INPP4B METTL2B UNC45A SCD RDH11 CX3CR1 METTL2A DCAF11 RBM8A ATP2B4 WDR70 OSGEPL1 OAS3 CASP4 AIM2 PLSCR1 XAF1 XPO7 MNDA PRSS23 M6PR MAN1A1 SSX2IP TMT1A PALM2AKAP2 OAS2 DERA SUPT4H1 CD244 CENPU MPHOSPH9 IRF9 USP18 NUP50 NDC80 ITGB7 FDFT1 SCP2 STX7 IFI44L PTPRJ RSAD2 TMX1 HLA-C LYST TMEM140 SLC67A2 BST2 FANCL CCL4 ADAM10 FEZ2 IFI44

Column: 41467_2021_27716_MOESM3_ESM.xlsx-Supplementary_Data_8-Interferon_alpha_beta_signaling
Caption: and progressive patients that span across all cell lineages (Fig. 3a–c and Supplementary Data **1**)  Supplementary Data 1–10
Genes (69): PTPN6 IFNA1 IFI35 IFITM3 IFNB1 IFIT3 IRF4 IRF6 IFI27 OASL IFNA2 EGR1 PTPN1 HLA-E IFNA8 HLA-F SOCS3 IRF3 MX2 STAT2 XAF1 IFNA17 SAMHD1 IFNA7 IFNA14 IFITM1 ISG20 IFITM2 IFNA4 IFNAR2 ISG15 IFNA13 IRF7 HLA-C TYK2 PTPN11 USP18 IFNA21 IFIT1 RSAD2 BST2 HLA-G OAS2 HLA-A IRF2 SOCS1 IRF9 IRF5 GBP2 JAK1 PSMB8 IFNA6 IFIT2 ABCE1 IFNAR1 OAS3 IFNA5 MX1 IFNA10 IFNA16 STAT1 IRF1 ADAR IP6K2 HLA-B IFI6 RNASEL OAS1 IRF8

Column: 41467_2021_27716_MOESM3_ESM.xlsx-Supplementary_Data_8-Response_to_type_I_interferon
Caption: and progressive patients that span across all cell lineages (Fig. 3a–c and Supplementary Data **1**)  Supplementary Data 1–10
Genes (94): MX1 LSM14A IRF1 HLA-E FADD TTLL12 STAT2 YTHDF3 IFNAR2 XAF1 CACTIN IFITM1 WNT5A IFNA17 DCST1 IFNA13 TRIM56 OAS1 IFIT2 RNASEL IFIT1 EGR1 IFNA16 OASL IRF6 IFIT3 IFITM3 MX2 IRF8 IFNAR1 IFNB1 ISG15 IRF2 PTPN11 IFI35 IFNA1 YTHDF2 ISG20 SP100 IRF7 IFNA4 SCRIB ZBP1 USP18 GBP2 PTPN2 HLA-F IFNA8 SETD2 HSP90AB1 NLRC5 JAK1 PTPN6 IFNA14 TYK2 IRF3 OAS2 ABCE1 IFITM2 IFNA21 PSMB8 IFNA2 MYD88 CNOT7 MMP12 STAT1 IFNA6 SHMT2 UBE2K CDC37 IRF9 IRF5 PTPN1 MAVS OAS3 RSAD2 IFNA7 IP6K2 IFNA10 TREX1 BST2 TRIM6 MUL1 IKBKE IRAK1 IFNA5 IFI6 IFI27 SAMHD1 TBK1 HLA-G IRF4 ADAR METTL3

Column: 41467_2021_27716_MOESM3_ESM.xlsx-Supplementary_Data_9-Ligand
Caption: and progressive patients that span across all cell lineages (Fig. 3a–c and Supplementary Data **1**)  Supplementary Data 1–10
Genes (740): PLTP IL17F A2M VEGFC DLK1 MST1 CCL27 EFNA4 COL1A2 FGL1 HLA-DQA2 ANGPT2 HBEGF FGF4 CUBN QDPR FGF17 LRPAP1 PSEN1 TSLP RSPO4 EFNA5 ZP3 THBS1 F8 SEMA3G TNFSF13 RAET1E CCK SLPI CCL19 ANGPTL3 HLA-DQB1 ICAM2 PROC FCN2 EDA ADAM23 LPA AHSG PYY CALCB COL4A5 SST NID2 MMP12 MFGE8 CRIPTO GAST CD48 PIP IL20 PCSK9 TAC3 AMELY EDIL3 VEGFA NRG4 ADM2 RLN1 VEGFD BST1 IL7 IL23A TNFSF9 CD80 TGFB2 CD86 LTBP3 MYOC IFNA6 WNT7B PTMA RSPO3 LGALS9 AGT VWF RARRES2 BTC C3 RPS19 ZG16B UCN AGRN CTHRC1 C1QA CCL3 NXPH1 GHRL CXCL1 NUCB2 IFNA13 FGF16 FBLN2 IL18 ADM SELPLG PDYN SORBS1 FGF23 UCN3 PVR JAG1 FARP2 TF LCN1 PTGS2 ANGPTL1 PDGFD PTDSS1 KRTAP4-12 NODAL CX3CL1 LAMC3 INHBE NTS IL16 CLEC3A C1QB HLA-DOB ADCYAP1 SFTPA2 SYTL3 CCL15 RIMS1 SHH CD6 GIP CSF3 XCL2 RLN3 KNG1 COL6A2 GAS6 WNT7A VEGFB TIMP1 HRG IL4 PTH2 BGN NTF3 INHBB GPHA2 RTN4 CCL3L3 GRP FBN1 CXCL11 MFAP2 FGF7 MDK HLA-DRB5 SEMA3F IFNA5 TNFSF13B PRL NTNG2 NAMPT ICAM4 MSTN C1QTNF5 EFNA3 RNASE2 WNT3A CGA HSPA1A LTBR GNAI2 IL38 NTN4 ALB ADIPOQ TNFSF11 COL9A3 CELA3B NRG2 IFNL2 SEMA4G TNFSF18 CNTF CCL1 SERPINA7 YARS1 OXT ARTN THPO IFNA10 GUCA2A IGFL3 AVP F2 COL4A1 CALM2 ORM1 LAMC2 APOE ALOX5AP PLAU IL17B PTN CSHL1 IGFBP4 CD274 C6orf15 RPH3A ADAM28 VASP IL25 RSPO2 ARF1 CD55 IL22 CNTN2 TGFA IFNW1 PDGFC POMC C1QC EFEMP2 ICAM1 INSL3 IL31 VIM KISS1 NPB FGF12 PDGFB ANGPTL4 PIGF DLK2 CCL17 APLN REN TAC1 PLG OSTN SERPING1 FGF13 FGF22 OSM PODXL GDF2 IL9 CCL28 EPGN EDN1 CNTN4 EREG PAPLN GDF7 S100A8 SOST WNT4 LAMC1 SLIT2 SEMA4B FGB MFNG SERPINE1 IL15 MMP2 LAMA5 CCL20 PKM CCL26 LHB CCL23 ACE COL7A1 IHH INHBC IL12B HP DEFB103B SHANK1 DLL1 IGF2 IAPP TCTN1 CXCL8 CCL11 PDAP1 IL24 CXCL2 SEMA3D COL6A1 MFAP5 BMP2 NECTIN3 IL21 TG FGF6 HLA-DRB3 CCL3L1 AZGP1 CGN AMELX TSHB IFNA14 PMCH SEMA3E LY6G5C NECTIN2 DSCAM DEFB4B AANAT ADAM15 BMP3 GAL PROK2 NPVF F9 CCN1 MELTF CCL22 MADCAM1 ADAM17 SEMA6D MUC7 FGF10 IFNB1 SERPINA1 NCAN CCL7 ICOS SCGB1A1 F12 DKK2 PDX1 ICAM5 SPINK1 PF4 DHH KLK3 HCRT ANGPTL2 TNFRSF14 CALM3 PTH L1CAM WNT1 COL8A1 BDNF CSF1 FST IFNA4 C4A NXPH2 FGF2 NCAM1 LYZ MMP7 LACRT EGF ADAM12 CPAMD8 SLIT1 IL13 TNFSF14 PRND GDNF MMP1 PSPN EFNB2 LCN2 HRAS IFNA17 FGA MBL2 F11 GDF10 RGMB COL9A1 FLT3LG NPPC TNFSF8 NRTN CCL2 SCT SLAMF1 HEBP1 HLA-DQB2 HLA-DQA1 CCL24 PSAP BMP4 THBS2 IFNA21 LIN7C LPL ADAM10 SAA1 FIRRM CXCL10 TNF IL1B GALP P4HB FGF5 COL4A4 PI3 NTNG1 CLCF1 CRH NRG1 ADAM9 CD40 HLA-B LTF NLGN3 C5 JAG2 CCL5 INHA PRLH HLA-DMB CORT FGF9 LAMA4 IFNA2 HLA-DRB1 PLAT HLA-E EFNB3 HGF CD34 B2M CSF2 RBP4 LIPC LRP1B PTHLH HSP90AA1 INHBA CFH DCN RBP3 IL19 PPY CD200R1 FSHB IL11 CXCL6 GUCA2B SEMA4C CXCL12 SFRP1 NPNT TIMP3 BMP15 CCL16 TIMP2 CCL4 HLA-DRA C1QTNF1 IL27 SLAMF6 GNB3 COLQ TCN2 COL5A1 F10 LTBP1 GDF9 NPPA ULBP2 NMU SEMA4F SEMA7A FGF18 SLAMF7 AFDN AGRP GH2 TNFSF10 SFTPA1 CXCL5 COL3A1 DLL3 IL10 MATN1 VCAN GPI OLAH FGF3 COL5A3 PROK1 NXPH3 IFNA7 DEFB4A CXCL16 NPFF HLA-DRB4 LAMA2 IBSP IL5 PDGFA HLA-DMA IFNA1 VTN XCL1 FGF11 CDH1 AMH TRH PRSS23 LIF FGF19 IFNA16 GDF5 IGF1 OMG OBP2A CCN2 SEMA3A SEMA3B MMP9 IFNA8 F7 OLFM2 NRG3 SFTPD ECM1 HSPG2 WNT3 SPINT1 LYPD3 GZMB SEMA4D BMP7 IL1RN CD58 PLA2G10 LEP WNT16 SPP1 VIP RSPO1 DLL4 CD40LG IL12A RLN2 NTN3 SEMA4A GHRH LY9 SEMA3C CRP HAS2 UCN2 COL18A1 LAMA3 WNT2 F13A1 LAMB3 TNFSF4 HDC PDCD1LG2 FN1 SCGB3A2 NGF GNRH1 HLA-C ANOS1 IFNL3 GNRH2 SERPINC1 CALM1 ANGPT1 COL5A2 TNFSF15 CD24 LAMB2 HHIPL2 BTLA IFNG BMP10 SEMA6A CAMP COL4A2 ANGPT4 BMP8B PGF IL6 EPO QRFP TNC NTF4 CXCL3 PNOC ANXA1 GDF6 FGF20 MLN CD14 GAD1 CCL21 FBLN1 UTS2 LAMA1 MEPE APOC3 RELN COL1A1 COL4A3 NLGN2 CHAD CCL8 PROS1 NLGN1 GDF11 TNFSF12 IGFL2 HLA-DPA1 GNAS CXCL13 CP APOD NID1 CD5 LGALS3BP CXCL9 SLIT3 UBA52 NECTIN1 TGM2 IGFL1 HLA-A UTS2B NTN1 ITIH2 FGG INS EFNB1 RGMA PPBP DEFB103A CCL18 EDN2 FASLG CEL DKK1 PENK COL14A1 NDP RIMS2 BMP5 DEFB1 DUSP18 GCG WNT5A HMGB1 LY86 VCAM1 APP TPH1 AREG FGF21 EGFL8 LTA IL17A S100A9 INSL5 C4B FGF1 CD84 FGF14 CALCA IL1A MUC2 FGF8 COL9A2 PON2 CCL13 EBI3 COL4A6 HSP90B1 CD70 EFEMP1 IL26 SCGB3A1 C4BPA IL3 CSH1 IL34 ASIP NPY NMS ITGB3BP LAMB1 WNT11 CCL14 GPC3 CLEC11A SPON2 LEFTY2 SEMA5A CCL25 MMP13 IFNL1 CALR CSH2 KITLG CGB8 CTF1 LIPH EFNA1 MIA EDN3 NMB HLA-G NPS COL11A1 EFNA2 GREM1 BCAN PODXL2 COL2A1 SHBG TAC4 NPW LTB BMP6 CD5L APOB TFPI ICAM3 FAT4 TGFB3 CFAP276 NPPB GH1 GSTP1 IL2 COL6A3 SERPINE2 TGFB1 HLA-DPB1 ADAM2

Column: 41467_2021_27716_MOESM3_ESM.xlsx-Supplementary_Data_9-Receptor
Caption: and progressive patients that span across all cell lineages (Fig. 3a–c and Supplementary Data **1**)  Supplementary Data 1–10
Genes (713): LRP2 BRS3 IL3RA CLEC10A ERAP1 IFNAR1 ADCYAP1R1 ICOSLG SLC17A7 TREM2 OPRD1 GPR37 GRM5 MAG IGF2R CHRM1 EPHB4 RHAG PLXNB3 KIR2DL4 LRRC4 CCR5 HMMR TYROBP SCN4A IL1RAPL1 NMUR1 FCGR1A RHBDL2 IL20RA C5AR2 TNFRSF8 FLT3 GP6 NRCAM KCNA3 ITGAD CD46 GPR75 CD63 IL11RA IL1R2 KCND1 ACVR1C ITGA8 DRD2 LY6G6C PLGRKT IL27RA CXCR2 SLC5A11 MARCO SLC40A1 ROR2 GRIN2C GUCY2D AQP6 CACHD1 PLPP6 TNFRSF21 FZD8 ADRB3 KIR3DL2 EPHA7 CCR4 ESAM KIR2DS4 PDGFRA ENG ADGRE2 FAP ERBB3 CD4 MUSK HRH1 SLAMF6 SLC44A5 EPHA6 NPSR1 GALR3 RAMP3 IL18RAP LPAR3 MRC2 HTR1B SSTR3 GPC5 CTLA4 CD274 GFRA2 SDC2 LRRC4C CRHR1 CD200 GPR39 CXCR6 GUCY2C SCTR FLT1 HTR1F CCR6 SELP OXTR GFRA3 MAGED1 GIPR GPR37L1 TNFRSF11B MCHR1 NTSR2 F2RL2 EDA2R LAMP1 CD3G CANX SLC37A1 GRM1 COL17A1 BMPR1A ASGR1 IL31RA AVPR1A EPHB3 ITGA3 FZD9 GPIHBP1 NPR1 CALCRL KREMEN2 PLXNB1 EPHB6 OPRM1 IL17RB CATSPER1 TNFRSF25 SLC2A2 MC3R HTR2A CCR3 F2RL1 IL22RA1 LGR5 MC1R RAMP1 CDH6 IL2RG UTS2R SDC1 NPY4R CD177 TLR2 PLXND1 ITGA5 TGFBR2 LRP6 NPBWR2 FCER1A CD36 ACKR1 CD28 LGR4 IL21R ABCA1 SSTR1 MRGPRX1 MIP RXFP4 C3AR1 TLR4 ACKR5 TACR2 GFRA4 LEPR CD19 CD2 PTCH2 ADGRL2 CXCR3 CD27 RTN4R ITGA11 DPP4 CD226 P2RY12 CD96 KISS1R LTB KLRK1 GPR162 CCR2 CD44 TEK GNRHR VLDLR PTPRZ1 TRAF3 NECTIN3 AMHR2 MYLK LRP11 FZD10 SSTR2 SDC3 CDH7 TGFBR3 KLRD1 ORAI2 SCN10A RAMP2 NRXN3 EPHA3 PTGIR LTA F3 NCSTN BAMBI CXCR4 HCRTR2 NPY5R ASGR2 LYVE1 GPC4 ITGA10 AVPR1B IL12RB2 IL4R RYK NRXN1 PDGFRB S1PR4 CCR1 BDKRB2 SLAMF1 ACVR2B FZD5 CD109 NRXN2 ITGB3 FAS ZNRF3 AQP1 P2RY14 PTPRU SLC9C2 LILRB1 PLAUR STRA6 CSPG4 ERG28 ITGAV SCARF1 CCKBR PTPRS LDLR ASIC3 SLC16A4 MTNR1B ITGAM CDON GYPE LPAR2 CD1A HTR1D ADRA2A AGTR2 GALR2 LILRA3 TNFRSF14 TNFRSF19 SCN8A ITGA6 PLD2 CSF2RB NEO1 TIGIT IL2RB TNFRSF6B GP9 XCR1 SDC4 NECTIN2 IL13RA2 EPHA1 OLR1 FPR1 VTCN1 CLEC4M IFNAR2 PTH2R ADRA2B MFRP PLXNB2 CCR8 CALCR IFNGR2 LRP5 PTPRG CNGA2 F2R PTPRM GHRHR LY9 KLB TGFBR1 NGFR PTPRB FPR2 SSTR4 SLAMF7 CNTFR IL23R PTH1R CAV1 MOG HLA-F TRPC5 LINGO1 CHRNA4 TIE1 PHEX KCNQ3 ITGAL TNFRSF10A ITGB7 PLXNA1 RXFP1 IL5RA CHRM3 HFE BMPR2 TACR1 CDH2 CD72 BDKRB1 DLK2 UNC5C OSMR ACVRL1 EPHB2 IL6ST MPL NPY1R TNFRSF17 TYRO3 TNFRSF1A LMBR1L ITGB8 PLXNA4 GP1BA GRIN2D HRH2 ROBO2 KIT MMP24 CXCR5 GJB2 CSF3R CD93 CLDN2 GPC1 TNFRSF13C CDH5 TNFRSF12A CD48 NOTCH4 KIDINS220 HRH3 FPR3 SCN5A MYLK2 EPHA5 CELSR1 PTPRF GRM4 FZD7 ADORA1 ACVR2A FZD6 DDR1 THBD GRM7 S1PR1 SORCS3 FZD3 PDCD1 FGFRL1 NPR2 MRGPRX2 LIFR KREMEN1 CD79A NOTCH3 ADCY7 MLNR ART1 TFRC HTR7 GLP1R PDE1B SMO CNTN1 ROBO1 CRHR2 CCR9 KCNJ15 AVPR2 TLR7 C5AR1 PLXNC1 GRM3 IL20RB BOC HTR4 ITGA7 IL12RB1 NOTCH2 ADGRG1 ADGRL1 GLP2R ACVR1B BCAM NRP2 FGFR4 SLC16A2 CD84 ADRB2 IL22RA2 CD160 IFNGR1 RXFP2 KCND2 KCNQ5 TRAF2 ERBB2 CCR10 APLP2 AMFR PTGDR APCDD1 BTLA ITGB5 ADCY8 MCHR2 NPY2R IL10RA INSR VIPR2 ITGB6 IL1R1 PLA2R1 IL10RB CCR7 IL18R1 TBXA2R ROR1 LRP4 TLR5 DYSF EDAR CX3CR1 MTNR1A LHCGR MST1R EPHA4 EPHA2 S1PR5 HTR1A NT5E TSHR HTR5A NTRK2 KCNN4 TLR6 PDE1C MC5R PRLR KLRG1 SIRPA CNTNAP2 RET NECTIN4 CD3D IL9R ALK MET LRP1 IL1RAP TNFRSF13B ADIPOR2 KEL KIR2DL3 TLR9 CDH10 CLDN4 SIRPB1 ADIPOR1 MERTK CNTNAP1 HTR2C EDNRB ROBO4 F11R CNR1 CSF1R GPR135 GP1BB LSR HCRTR1 DRD4 SORT1 LPAR1 F2RL3 CD5 NPFFR2 UNC5D IL15RA FGFR3 ACVR1 OGFR CXCR1 ADCY9 TNFRSF4 NOTCH1 ATP6AP2 CFTR DCC EDNRA HTR6 TNFRSF9 IFNLR1 NCR3 RPSA EPHA8 NMBR ALCAM FZD2 CD40 JMJD6 UNC5B AGR2 CCRL2 GHR NTSR1 PROCR CD74 ITGAX OR1E1 CD247 QRFPR ADGRL4 ALOX5 CDH19 IL2RA HTR2B CD151 PDE1A KDR CD1B FSHR RTN4RL1 NTRK3 TSPAN1 APLNR NPTN TNFRSF10C CR1 GCGR PVR KLRC2 ITGA4 CACNA1C IL7R FXYD6 EPOR HTR1E TMPRSS6 DCHS1 CD47 ITGA2B NRSN1 NRP1 ACKR4 ST14 HRH4 EPHB1 IGFLR1 FLT4 DCBLD2 ITGA2 OR1G1 TLR1 GABBR2 LAG3 LRP8 ITGA9 KLRC1 IL6R LAIR1 GALR1 PTGDR2 PLXNA3 TNFRSF1B KIR2DL1 CSF2RA FGFR1 CMKLR2 BEX3 VIPR1 HAVCR2 ADORA2B CD40LG NPR3 PROKR2 CD9 KCNQ1 IL17RA SELL UNC5A TMEM222 IGF1R CD53 NTRK1 CCKAR ACKR2 GHSR GPC2 CRLF1 SCARB1 CD180 P2RX7 SLC45A3 PTCH1 SORL1 SELE PLXNA2 LTBR SSTR5 TFR2 ATP1A3 NMUR2 EGFR LILRB2 CD82 ITGB2 TNFRSF11A COL13A1 IL13RA1 TMEM67 SIRPG AGTR1 ACKR3 ADGRB2 MGRN1 OPRL1 SLC18A2 MAS1 HHIP MCAM FZD4 PLSCR4 MC4R LPAR4 BMPR1B GPR151 IFITM1 PECAM1 CD81 IL36R HJV KCNJ10 ADCY1 PTPRD ITGA1 ITGB1 PRLHR IL17RC CMKLR1 ITGAE RXFP3 CLEC2B LGR6 FZD1 SLC18A3 TACR3 NPFFR1 NPBWR1 PGAP6 TNFRSF10B NECTIN1 TRPC3 PROKR1 ROBO3 PGRMC1 DDR2 VANGL1 GRPR OCLN TNFRSF10D ITGB4 LY96 ERBB4 KIR3DL1 OPRK1 TNFRSF18 PTPRA AXL GFRA1 MC2R S1PR3 ATRN FGFR2 KCNJ4 TRHR
